Gene lists read by software from the paper's tables and supplementary files (Rummagene). Names were converted to human gene symbols, whatever the organism studied; row order is not kept.

Genes (7): CDKN2A, HK1, PFKM, LDHB, A4GALT, LDHA, HK2
Column: 13287_2024_Article_3857.nxml-Table_1-Gene

Paper: PMC11290008
